Paper: PMC8330895
Gene lists read by software from the paper's tables and supplementary files (Rummagene). Names were converted to human gene symbols, whatever the organism studied; row order is not kept.

Column: supplementarytables1to11a_ddab088.xlsx-ST1-Unnamed_8
Caption: a look-up of 308 lead SNPs from the largest published meta-analysis of eGFR (10) (**Supplementary Material, Table S1**)  Click here for additional data file
Genes (240): A1CF, A4GALT, ABCC1, ABLIM3, ACVR2B, AFF4, AGMAT, AHR, AK5, AK6, AKR1A1, APH1B, AQP4, ARG1, ARID5B, ARL15, ASTN2, ATF1, ATXN7, BCAR3, BCAS3, BIN3, BLK, BRD3, BTBD1, C17orf67, CALCRL, CALR, CBLB, CDC14A, CDK12, CEP89, CERS2, CGNL1, CHD9, CHMP1A, CLDN14, CPLANE2, CPS1, CRTC1, CUX2, CXCR4, CYP24A1, CYP26A1, DAB2, DACH1, DAG1, DCDC1, DCUN1D4, DDX1, DEPTOR, DGKH, DMGDH, DNAJC24, DNM3, EEF1AKMT2, EPB41L3, ERBB4, ETNPPL, EYA4, FERRY3, FGF10, FGF5, FOXD2, FOXO3, FST, GAB2, GATM, GCKR, GNAS, GRB10, GSS, GSTA2, HMGCLL1, HNF4G, IGF1R, INO80, INS-IGF2, IRF5, ITCH, KBTBD2, KCNMA1, KCNQ1, KIAA1614, KLHDC7A, KNG1, L3MBTL3, LARP4B, LPIN3, LRP2, MACROD2, MAFF, MAMSTR, MAP2K4, MECOM, MFHAS1, MIPOL1, MLLT3, MPRIP, MRPS30, MRTFA, MSL2, MSRA, MYO19, MYPN, NAA25, NDOR1, NEB, NEU1, NFATC1, NFE2L2, NRG1, NRG4, NRIP1, OBSCN, OR4A15, OR4A5, OR4B1, OR52H1, ORC4, OSBPL2, PARG, PCK1, PDCD11, PDE1A, PDILT, PFKFB2, PHLDA1, PIK3R1, PIK3R3, PIP5K1B, PKHD1, PLA2G4A, PLCB1, PLXNB1, POR, PPARGC1A, PPDPF, PPM1B, PPM1J, PRAG1, PRKAG2, PRKAR1A, PRRX1, PSD4, PTPN14, QSOX2, R3HDM2, RAB2A, RAI14, RAMP3, RDH14, RERG, RGS19, RIN3, RPL3L, RRAGD, RRAS, RREB1, SAG, SBF2, SCAF8, SCAPER, SDCCAG8, SENP2, SETBP1, SFMBT1, SH3YL1, SHH, SHLD2, SHROOM3, SIM1, SIN3A, SKIL, SLC15A2, SLC22A2, SLC22A4, SLC25A29, SLC34A1, SLC35G2, SLC39A13, SLC47A1, SLC60A1, SLC6A13, SLC7A6, SLC8A1, SLC9A4, SMAD3, SMAD7, SMG6, SND1, SORBS1, SORL1, SPATA7, SPEG, SPTBN1, STC1, STON2, STRA6, SUPT3H, SVIL, SYN2, SYPL2, TANC1, TEX14, TFCP2L1, TFDP2, TFEB, TGFBR2, TMEM60, TNP1, TPCN2, TPPP, TRAP1, TRIB1, TRIM46, TRIP12, TSPAN9, TUFM, UBAP2, UBE2H, UGT8, UNC80, UNCX, VIL1, WBP1L, WDR1, WDR72, WDR73, WNT7A, WWP1, WWP2, XKR6, ZBTB38, ZFHX3, ZFP36L2, ZMAT5, ZNF260, ZNF585A, ZNF641
